Paper: PMC11213900
Gene lists read by software from the paper's tables and supplementary files (Rummagene). Names were converted to human gene symbols, whatever the organism studied; row order is not kept.

Column: 42003_2024_Article_6451.nxml-Table_2-Ancestral_codon
Genes (11): CGA, DOCK11, FBN2, GAA, GCG, GGCT, GGT1, GLS, ITGA2B, QPCT, TSHZ1
